Gene lists read by software from the paper's tables and supplementary files (Rummagene). Names were converted to human gene symbols, whatever the organism studied; row order is not kept.

Genes (736): LONRF3, PDGFD, PRICKLE2, DDB1, TMEM243, BEAN1, PDCL2, ANXA5, CPS1, CNDP2, MMRN1, COX5A, SLC35B2, C4BPA, SCRN1, FGF19, CA5B, ARMC2, NUFIP1, SFMBT1, ZBED1, UBE3C, PLEKHJ1, PODN, SLC26A1, GJA1, CDC14A, MBD3, SLC16A5, SNTB1, LUZP1, FAM161B, IDE, ST6GAL1, SCARB2, RPL22L1, CCNE1, IPPK, SLC18A1, PFDN4, REXO5, ELP1, SPDL1, RPS4Y1, ATP5MK, DHX35, RLIM, NSA2, NR5A1, SLC35G2, DAP, CREBL2, MCM5, NSUN5, EPAS1, CXCL12, EMB, MESP1, SLC66A1, MRPL18, RARB, PLK2, PNPLA8, CEP104, HSPA9, MIDEAS, RMI2, TSHZ3, MOGAT1, PRR16, RIPOR3, POLR2F, IWS1, TNFSF15, CPED1, HS6ST2, ACOT9, PCYT2, ASH2L, NAA50, WDPCP, OTUD3, GK5, COPE, HRH2, PANX3, PIK3R5, PIGS, MTRF1, SEMA6A, DENND2C, UGGT2, TEX10, NDUFB5, SSTR4, INTS13, TIMM10, THNSL1, GNAL, HERPUD1, ZW10, DMP1, STEAP3, STON2, VPS26B, DNAJC16, ALAS1, TPX2, GPC1, ZNF365, ACVR2B, LGI2, WASHC3, CCDC61, PCGF5, POPDC2, LETM2, LGR5, FAM8A1, RAB22A, BAG1, AGAP1, SAXO6, CCN3, TMEM144, HS2ST1, DPF3, MED1, CUEDC1, TRAF3, NUS1, NRDE2, NDUFS6, TK2, NPRL2, HMCES, RRM2B, KCNJ15, RCHY1, SOX13, SNX5, CHP1, PHF21A, PSMD13, DGUOK, KCNF1, VXN, CCT6A, ARL5A, NELL2, CYBRD1, ACVR2A, NR2E1, ALG11, GPX4, AGO1, SDC1, HSP90AA1, IFITM10, AP1S3, LDHA, GABRA1, ARL6IP5, CD38, CEP128, PTPRJ, HK1, MED28, CD72, SLC25A42, SERTAD2, GPR143, CLN6, CALHM3, GFOD1, TERF2, NAPEPLD, SEPTIN3, BAHD1, TGFA, PDE6H, EAF2, PDE12, GABRA2, TMEM114, DRG2, KBTBD3, NOX4, CXXC5, MYLIP, SELENOT, TNPO1, MTG1, GEMIN2, AHCTF1, ARHGEF33, NIN, NEUROD4, GEMIN5, PTPRB, CDH6, CYP24A1, QSER1, TAF5, DDX6, CHRNA3, MAPK9, TBCK, TIMM22, STRADB, SNX14, UHMK1, ANGEL1, COQ3, DYNLRB1, VEGFC, CRHR1, M1AP, EFCAB11, NAALAD2, ACTR5, NDUFAF2, DCUN1D4, OTUD6A, HHEX, JMJD6, ARID4A, ERMN, CRKL, EPS15, NTMT2, BRIX1, ASPHD2, SCCPDH, SLC16A9, SHISA3, DAAM1, FBH1, SYP, SYNM, NINJ1, KCNJ6, KHDC4, RPS24, CPPED1, SRP68, TMCO4, SLC31A2, BLTP2, ZBTB5, H1-10, GRB10, NKIRAS1, NPPC, GSTZ1, BAG3, MRTO4, GLT1D1, CDHR2, SERGEF, PROM1, TIA1, SPOUT1, AGFG1, ERCC3, CHAF1A, EXOG, TMEM106B, MXRA8, EDARADD, NUP85, FNDC4, FAM76A, EIF4EBP1, ZEB1, SLC9A7, TNFSF8, AP3M2, SEC24D, NEIL1, SLC7A5, PLA2G6, CYP51A1, SYT12, ADAM20, DNAAF19, LAMA3, ABCB1, CCNJ, PPP1R3D, C6orf62, POU2F3, ATP5PF, CENPO, ADCY7, ALG6, CCT2, HTR1E, TFF2, VCL, ATP5MC1, C12orf43, SCN2B, TBX22, MED13L, TPT1, HDAC11, UPP2, MACF1, CDC73, TXLNB, CCDC93, NAIF1, SLC6A1, PCID2, RPS27A, ZNF414, CIT, COX15, KANK4, EXOC3L4, SLC35B3, PABIR2, CHORDC1, CCNG2, TAAR9, SLC24A4, STS, TRIM71, C5orf34, OTOP2, POT1, CPSF2, DHRS13, WASHC4, ATP6V0C, MEPE, PAFAH2, ZDHHC9, ABR, MAPK4, PGA5, CD8A, PYROXD1, NAA30, SAMD12, IFNAR2, RAB9A, NDUFA8, LRCH2, MMGT1, TM4SF19, DIO1, EDNRB, GUF1, CYP11A1, PLEKHM2, RAB38, SLC60A1, CCSER1, YWHAB, CAAP1, IST1, NUF2, RNASET2, GPR176, ARCN1, NFIA, OMA1, COPS4, GAB1, PLPP4, SAMD5, SYN3, GALNT10, RHBDD1, GAN, PICALM, EGFR, LAMP1, MRPS25, UNG, CD109, VIL1, MAP7D2, PP2D1, PRXL2A, LIPT1, CNOT2, RFC4, RFC3, SDR16C5, MFSD1, ALDH1A3, TMEM135, ARL2BP, RELT, CAMK2D, CA2, OXTR, NOA1, NEK9, FZD10, DYNLT3, METTL23, CCNA2, UTP6, DNASE1, SLC25A40, SLC25A47, F13A1, BCO1, ARGLU1, ARG2, VTCN1, GPR107, JAK1, COPS5, SNUPN, PPTC7, GINS4, PPRC1, CCNI2, CEP19, ASIC4, POLR3A, H3-5, ZFAND2A, LPCAT1, JAG1, PPIH, CEND1, LAMB2, KCNH5, KRR1, WDR72, PANK4, RAC2, PLAU, DPP10, HMGXB3, GLRB, PCSK7, TCP11X2, NUDT19, SPRYD7, HORMAD2, NDUFS3, LRRC18, SFT2D3, UBE2W, FIG4, LOX, SLC2A13, NAGA, UBE2H, MGAT5B, SUMF1, P2RY14, SCAF11, ATP6AP2, DIPK1C, FOXF1, AMH, POGLUT3, RPL12, SNAP23, ATP5PB, STK17A, AGMAT, TC2N, SLC3A1, FLVCR1, GABBR2, FABP3, POLR1D, MXI1, DGKD, CCNY, GSTO2, MRPL15, TTLL7, KIFBP, HECTD1, LTO1, DYDC2, NSFL1C, LAP3, LRRC17, CLRN3, PARD6A, CETN1, HVCN1, GRM4, ATP1A1, IQGAP2, ST8SIA1, MTHFD1, RPL3, DPP4, RGS6, ANO3, MYBPHL, TRH, CDH4, RWDD1, ARL14EP, IQSEC1, TMEM258, ERCC6L, BRS3, HSBP1, TMEM38A, PLCXD3, MAP1LC3C, NXPH2, TMOD3, KIF3A, ITFG1, TRAPPC11, KPNB1, RNASEH2B, TTLL4, LSG1, TTC27, GTF2B, EEF2, PTPRO, GIP, GEM, SMAD9, RPS19BP1, BZW1, RCOR3, SLC39A9, TFAP2D, MED10, EIF3H, COQ2, ATP5MC3, OIT3, INSR, CRYZ, SPI1, ARL15, MAGI3, SPTSSA, PMCH, GNB5, INS, ENSA, ALS2CL, PCOLCE2, DNAJC12, PGD, DRG1, TMEM203, PLEKHF1, UBXN6, TMPRSS13, FTH1, TCTN2, DENR, BTC, CDH19, PRKAA2, CCDC28A, RSPH6A, GPATCH1, TPPP3, MAMDC2, DEUP1, TAOK3, PSMG2, HSD3B1, OSBPL11, LIMS2, PIAS2, NOX1, FOXP1, COL4A1, RBL1, HACD3, FES, UPK1B, TENT4B, GLOD4, TMEM245, CD300LG, HPGDS, AZIN1, CYB5B, NFKBIZ, SFRP2, MFSD11, SH2D4B, RNF149, PPARA, CDX1, IREB2, C8B, PSMB2, CKLF, RAE1, PIGH, PDSS1, HACD4, LEPR, CRHR2, COMTD1, ARL4A, HHIPL2, NPY, CERS5, ACOT7, HTR1F, GTF2E1, OGFRL1, KLB, VPS26A, UBE2G2, SDHB, RFLNA, RPL39L, OAT, HCCS, HDAC1, HIVEP1, PCBD2, DEK, ATP1B1, RGS21, SYT8, USH1C, CELA2A, ADAMTS14, BNC1, NOG, FOXJ2, SNAP47, DNASE2B, TGDS, NBN, LURAP1L, GRK4, NEK8, ACTA2, SACK1F, SMARCA5, SNAP91, NDE1, H6PD, BMF, TGFBI, HOXA3, BROX, TMEM254, VSX1, ANTKMT, PLIN1, TTBK1, ARHGAP28, TNNI3K, WASHC1, EIF2S1, LIAS, MYO1G, CPLANE1, RNF126, KCNMB1, OPTN, NDOR1, MRPL53, FAT3, PALS1, EGF, TSR3, SNX9, CCT7, AP2M1, LYZ, KIFC1, MED17, GABRQ, HMGCLL1, PDCD6, CMTM3, ACOX2, MINAR1, RANBP10, SEC22A, IRF8, DYNC1H1, ODF2, ROPN1L, SPEN, FGF18, PLK3, ETNK1, ACADSB, RNH1, COCH, SHISAL2A, DLD, MCMBP, DOCK10, CHST3, PEX7, MEOX2, RGS19, CSTB, SMARCC1, FGA, AASDHPPT, TCP1, GUK1, APP, MIMS1, SPOCK3, AUTS2, SUMO1, HDAC4, SFTPA2, NSG1, TWSG1, PTPN6, VILL, ADRA2A, MYF5, TXNRD3, RPL7A, RASGRF2, RPL38, RUVBL1, FBXL22, SCFD2
Column: 12864_2020_6908_MOESM1_ESM.xlsx-eQTL_data-probeset_gene_data
Caption: eQTL mapping of cerebrum identified a total of **1**  Additional file 1: Table S1. All eQTL present in the cerebrum tissue. For each eQTL, the chromosome, position (in cM), LOD score, confidence interval, direction of effect (whether the allele with the greater effect derived from the RJF or WL genotype), % of variance explained by the eQTL, the additive and dominance effects of each eQTL, plus the additive and dominance effects if a sex-interaction was also present, as well as information on the gene underlying each eQTL (whether it represented an annotated gene and the bp position of the gene)

Genes (183): PLA2G6, FBH1, ACAP2, INPP4A, ACTR2, MRPL32, ATP5MC1, ABCB1, KBTBD3, P4HB, BIRC3, EMC2, CYBRD1, STX17, SEPTIN2, ARL5A, PLEKHB2, VPS26B, CHPF2, ANGEL1, EDARADD, MRPL18, DOCK10, KIFC1, COMTD1, TIMM22, RLIM, RMI2, CDH13, FOXF1, CCT6A, MRPL37, RIPOR3, TSHZ3, IL15, SNX20, GEMIN2, EGFR, DYDC2, MDGA2, SLC25A40, MAP7, LSG1, TXNRD1, ROPN1L, CKLF, BEAN1, DAP, TCP1, TPT1, ZNF414, MTRR, FABP3, MTG1, EEF1B2, POLE2, ALKBH8, SCRN1, HHEX, C6orf62, GSTO2, HTR1F, SLC16A9, ATP5PF, XPO4, STT3A, DNAJC16, TRAF3, ERGIC1, CPQ, SPOCK3, TMLHE, OSGIN2, PCOLCE2, LTO1, PACRG, AASDHPPT, TGFBI, TVP23A, MRPL15, DCUN1D4, TOMM22, MYLIP, NSFL1C, ERCC3, HS6ST2, CHORDC1, MRPS14, ATP11B, COPS5, LGI2, HCCS, ARMH3, NDUFA8, XRCC5, TMEM254, CCNY, BAHD1, RFC3, APP, ZC3H11B, RPS6KA2, AGAP1, SEC24D, COX15, CCDC88C, DPP10, MELTF, LRTM2, ORMDL1, ARL4A, ACTN2, F13A1, DNASE2B, SPRYD7, NME3, MAPK9, GAD1, PRXL2A, ARG2, CAAP1, HS2ST1, INSR, PSMB2, GORASP2, PFDN4, COQ3, MYCN, PPP1R3D, TAF5, NKIRAS1, GPR143, STK17A, AP1S3, ADAM10, PIK3R5, PYROXD1, CD8A, SLC31A1, MRTO4, ACOT9, C12orf43, METTL9, BAG1, DYNLT3, TCP11X2, MRPL13, PCBD2, OPTN, GAN, NDUFS6, MRAS, CHST3, PSMG2, LIMS1, LAP3, SPI1, SFXN4, CNKSR2, RPL7A, TXNRD3, GHITM, PARN, MED28, SAMD12, COCH, ATP5MK, BBOF1, H6PD, OGFRL1, HACE1, IREB2, PICALM, CCDC18, HDAC11, CMTM3, STS, CDC14A, MTHFS, RARRES1, NBN, RHOJ, ALG6
Column: 12864_2020_6908_MOESM6_ESM.xlsx-Sheet1-gene_name
Caption: different eQTL genes present in each of the comparisons (see supplementary Tables S5 and S**6**)  Additional file 6: Table S6. Shared genes possessing an eQTL expressed in multiple tissues. For each gene, the tissue comparison (i.e if the gene is shared between cerebrum and hypothalamus, cerebrum and liver, liver and hypothalamus, or all three tissues), Gal4 and Gal6 gene location, Gal4 and Gal6 annotation number and the probeset itself are given

Genes (11): NDUFAF2, C12orf43, FAM161B, HDAC11, MTF2, SCFD2, GIP, PCBD2, PNPLA8, HMCES, EPAS1
Column: 12864_2020_Article_6908.nxml--Gene_Name
Caption: that overlapped with these phenotypic QTL, with a total of 175 eQTL being present (11**2**)  Cerebrum eQTL CI overlapping with phenotypic QTL CIThresholdPCBD2603848039F1MTF2 a603231821F1GIPENSGALG00000034065SCFD2EPAS1NDUFAF2PNPLA8FAM161BHDAC11HMCESC12orf43

Paper: PMC7392834
